Gene lists read by software from the paper's tables and supplementary files (Rummagene). Names were converted to human gene symbols, whatever the organism studied; row order is not kept.

Genes (5): JUN, KLF6, PLAT, STAT3, TEAD2
Column: 12860_2019_206_MOESM1_ESM.docx-0-Cis-element
Caption: binding site of STAT3 in the promoter region of FOXL2 using bioinformatics (Additional file **1**)  The prediction of cis-elements in the promoter region of FOXL2. (DOCX 18 kb)

Paper: PMC6587274
